Gene lists read by software from the paper's tables and supplementary files (Rummagene). Names were converted to human gene symbols, whatever the organism studied; row order is not kept.

Genes (51): DAP3 MRPL1 MRPL10 MRPL11 MRPL12 MRPL13 MRPL14 MRPL15 MRPL16 MRPL17 MRPL18 MRPL19 MRPL2 MRPL20 MRPL21 MRPL22 MRPL23 MRPL24 MRPL27 MRPL28 MRPL3 MRPL30 MRPL33 MRPL36 MRPL4 MRPL40 MRPL41 MRPL43 MRPL46 MRPL47 MRPL53 MRPL54 MRPL55 MRPL9 MRPS10 MRPS11 MRPS14 MRPS15 MRPS16 MRPS17 MRPS18C MRPS2 MRPS21 MRPS22 MRPS23 MRPS33 MRPS34 MRPS35 MRPS5 MRPS6 MRPS9
Column: elife-58795-supp1.xlsx-All_Data-Unnamed_7
Caption: ribosome footprints from 14,010 genes, peptides from 2814 proteins, and phosphopeptides from 657 phosphoproteins (**Supplementary file 1**)  Molecular dynamics of gene expression in Torin2-treated Arabidopsis seedlings.Table presents all global profiling data from this study, including RNA-Seq, Ribo-Seq, proteomes, and phosphoproteomes of WT and larp1 seedlings treated with glucose (mock) or glucose and Torin2

Paper: PMC7584452
